Paper: PMC10948844
Source: Rummagene, which extracts columns of genes from supplementary tables. Genes are given as human symbols even where the study used another organism, and not in the table's order.

Column: 41598_2024_Article_56919.nxml-Table_2-Function; 41598_2024_Article_56919.nxml-Table_3-BFs; 41598_2024_Article_56919.nxml-Table_4-BFs; 41598_2024_Article_56919.nxml-Table_5-BFs; 41598_2024_Article_56919.nxml-Table_6-BFs; and 2 more
Genes (10): ATP5PF F10 F11 F12 F2 F3 F5 F7 F8 F9
